Source: Rummagene, which extracts columns of genes from supplementary tables. Genes are given as human symbols even where the study used another organism, and not in the table's order.

Genes (9): CCL19, CD274, CD5, CD6, IL10RB, IL15RA, IL18R1, MMP10, TNFRSF9
Column: ijms-25-13485.nxml-Table_2-Outcome

Paper: PMC11676807
